Source: Rummagene, which extracts columns of genes from supplementary tables. Genes are given as human symbols even where the study used another organism, and not in the table's order.

Genes (8): YBX1, DBI, SCD, CD24, SULT1C2, S100A8, ALOX15B, UBE2C
Column: 42003_2025_Article_8015.nxml-Table_1-Gene

Genes (13): DBI, PIGR, YBX1, FASN, SCD, MMP1, UBE2C, FADS2, S100A8, SPARC, SULT1C2, ALOX15B, CD24
Column: 42003_2025_8015_MOESM1_ESM.pdf-1-Unnamed_0

Genes (5): SEC61G, APOC1, DCN, LTF, CHCHD2
Column: 42003_2025_8015_MOESM1_ESM.pdf-2-CHCHD2

Paper: PMC11972348
